Paper: PMC11965558
Source: Rummagene, which extracts columns of genes from supplementary tables. Genes are given as human symbols even where the study used another organism, and not in the table's order.

Column: 41467_2025_57751_MOESM6_ESM.xlsx-SuppleData_4-Unnamed_3
Genes (21): ABCA7 ACE BIN1 CASZ1 CLU CTBP2 DICER1 EYS FYCO1 GRIN3B LTBP1 MBD4 MBOAT2 PICALM PRKG1 ROS1 SHOX2 SLC16A12 STC2 TENT5A ZFHX3
